Paper: PMC11007075
Gene lists read by software from the paper's tables and supplementary files (Rummagene). Names were converted to human gene symbols, whatever the organism studied; row order is not kept.

Column: Table1.docx-0-Adjacent_genes_to_solo-LTRs
Genes (18): CHM, CSF1R, CYP19A1, ENG, ENTPD1, FABP7, GBP2, IFT172, IRF5, MFSD2A, PAPPA2, PSG5, PTPRF, RAE1, SLC4A8, ST6GAL1, TNFAIP2, ZNF75D
